Gene lists read by software from the paper's tables and supplementary files (Rummagene). Names were converted to human gene symbols, whatever the organism studied; row order is not kept.

Genes (12): BIRC5, CCDC88A, CDK1, FGF13, IQGAP2, MSI1, NCOR2, PTEN, RHCG, SERPINE1, SKA1, STAT3
Column: ol-25-03-13675.nxml--Unnamed_2
Caption: including epithelial-mesenchymal transition (EMT), the tumor immune response, drug resistance and sensitivity to radiotherapy (**Table I**)  Functions of lncRNAs/circRNAs targeting the miR-10 family in cancerDownstream mRNA-PTENSKA1NCOR2CCDC88ASERPINE1CDK1MSI1GSK3βFGF13Sirt1STAT3RHCGBIRC5E-cadherinP21/P53IQGAP2

Paper: PMC9931999
